Gene lists read by software from the paper's tables and supplementary files (Rummagene). Names were converted to human gene symbols, whatever the organism studied; row order is not kept.

Genes (14): HOXA1, HOXA10, HOXA11, HOXA13, HOXA5, HOXA9, HOXB7, HOXB9, HOXC10, HOXC6, HOXC9, HOXD10, HOXD4, HOXD9
Column: 12885_2020_Article_7346.nxml--HOX_protein; 12885_2020_Article_7346.nxml--HOX_proteins
Caption: In Table **2**  Action mechanisms of HOX proteins in gastric cancerIGFBP3miR-196b-5p, BCL2DHRS2, cadherin17CST1STAT3RUFY3

Paper: PMC7487678
